Paper: PMC12587707
Gene lists read by software from the paper's tables and supplementary files (Rummagene). Names were converted to human gene symbols, whatever the organism studied; row order is not kept.

Column: 13148_2025_1924_MOESM1_ESM.pdf-1-Unnamed_1
Genes (7): BRCA1, CIMIP2C, FRA10AC1, MEGF10, PYM1, SEC23IP, ZNF581

Column: 13148_2025_1924_MOESM1_ESM.pdf-2-Unnamed_1
Genes (10): AGPAT1, ATP5F1E, H4C13, LRPAP1, LTBP4, MCCC1, PHACTR1, PRRC1, PTPRN2, ZMAT2
